Paper: PMC10559536 (part 2 of 9)
Gene lists read by software from the paper's tables and supplementary files (Rummagene). Names were converted to human gene symbols, whatever the organism studied; row order is not kept.

Column: 12864_2023_9663_MOESM1_ESM.xlsx-lps2vsUT-gene
Caption: We identified a total of 2**1**  Additional file 1: Table S1. Differentially expressed genes in different treatment conditions
Genes (2275): TRAIP, RNF168, ZNF652, BMAL2, FGF2, OGFOD2, NLRX1, ECE1, NR4A3, SLC11A2, PRUNE1, DCAF4, FUT7, TRPV1, TNFAIP2, IL6ST, KBTBD6, PDP2, RMND5A, MBOAT1, ZFP36, MAPK14, MPZL2, SCAMP5, ABHD8, IFT70A, ZDHHC6, SIGLEC15, NTN1, ACSL1, GATD3, DGCR2, CMTM4, SLC35G1, NUP188, CYB5R2, C17orf75, DYNLT1, SLC6A7, PAQR7, PDGFA, LAMB1, ZRSR2, PURA, SAR1A, CXCL8, EFNA3, HOXA5, BTG3, PELI3, PHF3, KLF16, PPP1R17, ZNF570, NUMB, ALKBH4, GIMAP8, TAMALIN, CD38, PHLDB1, SLAMF1, HEY1, TNFRSF10B, STUM, RIPK1, TRIM5, NCKAP5L, SHE, ZNF888, INCENP, ATP1A1, CFAP161, LIMD1, DNAAF2, VIM, PTGER2, LRRC25, TNFSF9, NXN, PMS2, CD83, MIS18BP1, PTGES, SPIN4, RAP2C, ETV7, KDM3A, FOXC1, TIGD2, TTK, CLIC2, ANGEL1, TMEM88, FCAMR, ZNF324B, LDAH, FNDC4, OTUD1, GPRC5A, CATSPERD, AK4, B3GNT8, PRICKLE3, MTMR4, RIF1, EFNB1, ADPRS, MMP10, CD44, CD70, DOLPP1, MON1A, GZF1, TRIAP1, YPEL4, SH2D3A, CYP7B1, CXCL3, ZMYM3, ATXN7L1, TRIM35, LIPT2, DDX43, TADA1, RPUSD3, DHX33, MSRB1, ELK1, BCL2L15, P2RX4, ABI3, GPATCH11, CD300LB, CXCL2, SLAMF8, MORN4, KANK1, PGPEP1, LCP2, NCOA7, COL5A3, CDC42BPG, NCF1, MRPS26, INSM1, MVD, ADAM11, COXFA4L3, ZSCAN2, ZNF275, ADO, RCOR3, LRATD2, NFKBIB, IDI1, S1PR4, P2RY11, ICAM1, RASSF7, ZC2HC1C, MAP3K14, PANX1, RNF207, C16orf54, HIF1A, SUV39H1, SINHCAF, B3GALNT1, SPSB2, CCNF, UPB1, MCTP1, WARS1, FAM50B, DMWD, CFAP54, OXTR, RPP25, FLI1, PYGO2, SLBP, DBT, CD34, DTX3L, CCNG2, SERTAD1, PLEKHA7, ZNF221, DZIP1L, FAM131B, NABP1, HASPIN, PNPLA1, MYO1G, ZFP69, ZFP92, ARHGEF40, CCDC117, NFE2L2, ARRDC5, SPACA6, TLR6, TRIM25, CKAP2L, ETV5, SACK1G, C3orf62, SYT17, GPR27, CSRNP1, FNDC10, DIS3L, RABGEF1, ZNF768, KLF6, POC5, AGO2, POPDC2, PTCD1, AZIN1, NECTIN2, ACVR2A, TEX14, VKORC1L1, TCF7L1, REL, HEATR9, CLINT1, CCL3, STK17A, TMEM250, OR5B21, CHMP4B, ERCC5, LPAR6, ASTL, TNIP2, ZC3H12A, BBS10, GPBP1, FOXK1, RYBP, NANOS3, CCNB1, CPTP, EPDR1, POLR1F, EBI3, UBAC1, DAGLB, NR4A1, ZNF77, SLF2, CLBA1, PHACTR1, SLC71A1, IL7, TFAP2E, C16orf86, SIGLEC11, GPR135, PARP14, SLC26A9, ZNF850, ARFGAP3, COG8, SQLE, TNFSF10, TSPAN14, PPP1R2B, SLC16A6, RNF135, STK40, CGN, CCNL1, NUDT6, IL32, IFIT5, CCL23, CEP76, ANKRD50, E2F7, USP51, TMEM37, CLDND1, PRX, FSTL3, NCS1, ZNF790, SRC, PURB, PRR12, MYLK3, RSAD1, MCL1, LRRC8E, P2RX7, PDCD1, UCK2, DCP1B, SYNJ2, SH3BP5L, MAP1LC3A, IL36RN, PSTPIP2, FOSL1, ACTRT3, CFL2, FAM89A, EHD1, FRAT2, IL3RA, RAB11FIP1, CDH20, UBL4A, ALG2, PAQR4, TLR1, PDXP, IFT38, FDX1, HINFP, C14orf93, TMEM106A, AGFG1, DKK2, CASP8, ZNF546, MLYCD, GRAP, TNFAIP3, MYC, FAAP24, DUSP8, STIMATE-MUSTN1, ERMAP, SLC2A6, SPAG9, IFIT1, ZNF219, ATG4C, ZBED8, KLF9, FRMD4A, SH2D4A, ISCA1, LSS, IL23A, ALKBH8, ATF5, TENT4B, ANXA5, NUP85, CKB, RNF166, FANCF, SOCS2, TCF7L2, KRT23, DCAF12, AKAP1, HIC1, ZNF174, IL2RA, FBXO31, ARID5A, PEX11A, RGPD1, HGH1, LIMK1, HCAR2, ZFP64, WTAP, AKIRIN1, WDCP, MARCHF3, SNX21, MX1, TNIP1, ACVR2B, HES4, CASP1, INSIG1, OAS2, RPS19BP1, LYRM1, SELPLG, RGS20, SLC7A8, RGPD2, MCM10, MAP3K13, C17orf107, C1QTNF1, BATF3, FAM76A, UBE2E1, NHEJ1, LRTM2, DNAAF19, PDLIM2, ZNF30, EGR2, CASP6, RAB40C, ZNF774, TRUB2, FERMT2, CCL19, LIMK2, REM1, MIER1, SYDE1, CNOT8, FAM174B, OPRL1, CCL5, APOL1, CLEC6A, SHF, PRR16, IGIP, EDN1, DYRK2, STAT5A, PALD1, KLHL24, UBTD1, PDK2, CCND1, SLC8A3, LILRB1, PDE1B, TSC22D1, PPA1, CXorf38, GEMIN6, TRIM26, FAM90A1, CSRP2, B3GNT2, CHML, APOO, HMGCL, PERP, DSE, GPSM2, CXCL10, SPHK2, BCL2L14, CARMIL3, GALNT3, RITA1, ZNF865, ZNF441, INHBA, FUBP1, PLPP7, KYNU, ARHGAP35, TM4SF1, COA7, IL18, AFF4, IL1RN, RDX, UBE2T, C3orf52, HAPLN3, TMEM86A, MNT, ZBTB4, RMI1, SELENOK, GBP1, HMGB2, ZNF571, MSX1, FAM114A1, VDR, HELZ2, BCAR3, DCLRE1A, APOL3, CDS1, ENC1, YPEL3, SOCS3, PLEKHH3, B3GALT6, ZNF358, HS3ST1, PLAUR, DNAJB6, TMEM63B, CDC42SE1, RRN3, SMIM3, CEMIP2, SLFN5, PRDM8, LRP12, CD82, TFAP4, GYPC, BBS5, RHEBL1, NUDT16, ZSCAN26, SRGN, CD1D, CUZD1, PHLDB2, C11orf96, ADAD2, RUNDC1, HMGCS1, PDE8A, ANKRD2, SPAG1, NFE2, FOXO3B, RANBP3L, MBP, TIPE3, RND1, MMACHC, MRPL34, CSF1, CHST2, FXN, CNKSR3, ZNF8, TP53INP2, ATPAF2, IZUMO1, KRABD2, PSMG3, TAS2R50, PCID2, IFIT2, BLVRA, HNRNPA2B1, STK26, UBAC2, ADAMTS4, THEM6, SLC25A33, AREG, KRR1, KCNJ2, CKAP2, DIRAS1, LDLR, MERTK, ADORA2B, DLEU7, SOBP, LASP1NB, HIVEP3, TOR1B, SLC29A3, ZNF444, ENAH, NAB1, STEAP1B, GADD45B, NFKBIE, BTG2, ZNF519, B4GALT1, TXNIP, EIF1B, IL36G, ZSWIM9, CPLANE2, FAXDC2, LPXN, CLPX, ZNF189, POLR1B, PLPP6, GPRC5B, HS3ST3A1, TNFAIP6, PIK3IP1, RNASEL, GBP5, GBP4, ZAR1L, TICRR, HS3ST3B1, KLF5, CTTNBP2, ZNF345, IL12B, ZNG1B, CYP2S1, ZFTA, CYRIA, PLSCR2, PPAT, CCR2, MACC1, NRIP3, ENTREP3, DNAJA1, IFNGR1, IFNG, ZNF486, ARL4C, LIAS, ZNF500, ACAT2, LILRB2, CYTIP, SRXN1, TGFBRAP1, RUMY2, PHF21A, RNF19A, GPR132, NUDT10, ACSL4, RP2, CEBPE, JCAD, EFNA1, DEMA1, SUSD6, RNF144B, ZNF665, GREM1, CASP5, FFAR3, MRTFB, PREX2, VSIR, EXT1, ILDR1, RAB11FIP5, ZNF233, AIM2, SFPQ, BCL6, P2RY1, SURF6, CARD14, WDR91, RHBDF1, TIFA, MYBPC3, IL12A, SPRY2, USP12, ADAMTS14, SPRED2, ARMC5, PLD6, MFHAS1, ARHGAP31, IL18RAP, CARD18, KCNN4, ZNF415, RGS18, SCG3, AMPD3, MIEF2, NINL, G0S2, ARL13B, ZFPM2, CXXC5, FBXO32, PIK3R5, CDPF1, SERAC1, NFIA, EFHC2, CD58, EPM2AIP1, TNFSF18, TPRA1, LIN9, CR1L, NMNAT1, FAM185A, EPOR, GTF2B, ZNF823, PDIK1L, BIRC2, IRF1, ACSL5, SPDYE18, LAMA3, TRIM6, OSMR, KLF1, KCTD1, UBTF, RUFY3, ATF3, SLC40A1, ZNF440, VGLL4, CTRL, TBC1D14, RHOBTB1, EBLN2, CEMIP, MX2, BCL11A, BCL2, POLR1G, ADPRH, ZFP14, PDGFB, IL15RA, KCNK13, SHCBP1, DNTTIP2, ATG9A, EARS2, RIMBP3C, PGBD1, CCL4, PDCD2L, E2F2, H1-3, SRSF5, CDK6, CCDC50, SLC43A3, CLEC4D, GRHL1, RIN1, BRPF3, FJX1, TNFAIP1, NAMPT, DCAF4L1, FZD4, H1-4, MS4A14, H3-5, TMEM47, FGF13, SNAP47, ZBTB47, TMEM102, TNF, GDE1, DRAM1, CFAP73, CDC42EP3, CCL20, POLRMT, ADRA2B, ARRDC4, ALPK2, POMGNT2, NECTIN4, ERRFI1, NUP98, TTC9C, SHPK, PIM1, PXN, MAPK11, LENG9, CHCHD4, AQP9, ETF1, MMP7, XYLT2, GIMAP6, PHF23, TNFRSF11A, ARL11, ARL5B, GHRL, DCLK3, PRXL2C, SLC15A2, ZNF589, PMAIP1, RFFL, PLEKHF2, FBXO39, TLCD3A, CTDSP2, GK3, PVR, RNASEH2A, KCNK5, GK, LCAT, SERPINB2, RAB5A, CDKN2C, CYSLTR2, IL18R1, GNG4, SAP30, TBK1, REEP4, CALHM6, DDX28, BMI1, RNPEPL1, DUSP1, MAP3K4, LRRC61, NKX3-1, PPM1K, RGS12, MAP3K7CL, TTC8, IL10RA, BBS4, XAF1, ETAA1, SAC3D1, CCNA1, HYCC1, PTPN1, METRNL, STARD4, UQCC3, IL4I1, PWWP2B, SLC33A2, RNF11, ZNF524, NCOA5, IQCE, NRP2, ANKRD22, AMOTL2, DDO, RHOU, WIPI2, ZC3H18, ZNF490, PIK3AP1, FFAR4, HDHD3, DFFB, PDGFRA, SLITRK4, VANGL1, ARHGEF2, MAFG, MPZL3, MVK, DOK2, CEP170, TRIM69, COQ10B, CAV2, UBE2Z, NIPAL4, LZTS2, FXYD6, ZNF420, DAB2IP, SLC9A3, BMP10, TP53INP1, LGR4, FOXF1, ZBTB3, TAF13, FOSL2, FASLG, PLIN1, LYSMD2, NFKBIA, ELOVL5, IFIT3, DEPP1, RBM47, RSAD2, RRAD, ZFX, STARD8, SAMD8, SOCS1, FEZ1, RC3H1, TAOK3, ZNF343, TMEM185A, RHOH, GMEB2, ITPKC, CRTAM, SRSF12, ANKRD33B, RCAN1, NCK2, HAMP, CXCR2, ZNF843, GPR65, ERLIN1, SUFU, ARID5B, ZNF112, ORAI1, CCL3L1, MRPS34, MRPL39, UCN, CDKN2A, CSF3, IL1B, HENMT1, ZBTB8A, URGCP, ZBTB48, RBKS, IGSF6, CCNJ, ZNF34, ABCA13, CSF2, RAP1B, RBBP8, CBL, NFATC1, LONRF1, EPOP, SPINT1, AGGF1, ZNF696, ZNF205, C21orf91, BTBD2, CKLF-CMTM1, TREML1, DUSP5, MSC, MYCL, LAMA2, NHSL2, RASL11A, TMEM223, RREB1, RNF113A, GIT1, EHHADH, IRGQ, TP53BP2, TARBP2, GPR84, ZNF792, NFAT5, ISG20, PDE12, HMSD, CCR7, CCL7, RPRD2, NUTM2A, SLC25A30, ABCB5, UAP1L1, RFC4, ZMYND19, SSH3, DLC1, CFAP46, ZNF117, NT5C3A, LHX2, KCNMB1, KDM4D, BAZ1A, OPRM1, CRLF2, PPP1R3G, RHCG, MED13, CAMK2G, DNAAF1, BRAT1, NAPSA, CYP27B1, GTPBP1, SGO2, CEP85, ZNF225, RPA4, ZNF816, CACHD1, SLC25A20, GEM, ADAM17, IL20, ZNF700, UNC119B, GCKR, ZHX3, RAB33A, CASS4, DEFB1, NRROS, HAVCR2, PTPN6, ZFP30, RNF220, MRPL14, GBP2, HSF5, KIF11, KLHDC10, TNC, PDE4B, TMEM170B, UFM1, DUSP7, ASB13, INTS10, KLHL18, LIPJ, ZBP1, CCDC82, NDST2, ARRDC2, FLT1, BRI3BP, PGBD2, IRAG2, C1orf122, SESTD1, CLEC1A, DSTYK, DLL4, ZNF180, B4GALT5, JUNB, ZNF396, FMNL3, P2RY2, IL15, PSMA6, ARMCX5, ZNF584, NT5DC2, SNN, RGS19, ZNF813, DENND5A, RTN4R, SPR, NFRKB, GPBAR1, TMEM231, TEX2, TBC1D13, SIAH2, STX12, ZNF641, KBTBD7, EFCAB7, CASKIN2, TSSK4, CHI3L2, PET117, TJP2, L3MBTL1, NR5A2, CEP295NL, MAGEF1, ZKSCAN7, MBTD1, SLC1A3, TESMIN, TMEM39A, PHAF1, RIPK2, IL27, KIAA0513, EFNA4, USP21, SHROOM3, AP4B1, CTNNB1, CGAS, KIF1B, IDO2, CARD16, RFX8, PTX3, ACTR3, OSGIN1, SASH3, SLC2A8, CATSPER1, MARCHF1, PDK4, ADM, APOBEC3A, RAB7B, TMEM237, RIN2, DCP1A, HDX, PARD6B, POLR3H, PROC, DUSP4, RNF24, GPR42, SIRT3, PPP1R9B, SCN1B, IFNGR2, ZNF710, SGTB, MAP3K8, OTULINL, RASSF8, KNSTRN, GBP7, PXMP4, ZNF227, ZNF318, TUBB6, NHLRC1, RASGRP1, SUOX, C12orf75, EDEM1, LILRA5, VASP, ELL3, LRP6, RIMBP3, TMEM201, RFTN1, FAM186B, BORA, RASGEF1B, RBM17, IER5, FEM1C, KCNJ5, PPP1R15B, DISP1, XIRP1, NINJ1, NBL1, TNFRSF18, ZNF281, PPP1R2, ENTPD7, TNFSF15, ESRRA, WFS1, GDPGP1, MEFV, MAP10, MRPS24, NRXN2, ADORA2A, PNRC1, PTGIR, TEF, HNRNPC, CCL15, AMIGO2, APCDD1, CCDC121, STOX2, GRK6, MSANTD3, KCNE3, ZNF688, TJP1, SMG7, PLA2G15, GAL3ST4, SLC25A19, BMF, MAP3K1, TCHH, NDP, AKAP11, MAFF, IMP3, IRGM, PPP3CC, ATOH8, IL10, SLC35A1, SETD6, RHEB, CCL1, DDI2, PBX4, HSPA13, SMARCA1, OXSR1, RNF26, DOT1L, ZNF284, FBXO34, GAS2L1, BCO2, RBM7, DUSP6, RNF152, HHLA2, RAPGEF2, CALHM5, AIDA, CD180, RASSF1, CCDC106, PSRC1, ESPL1, DRC4, LDB1, XCR1, DYNLT3, KDM6B, PMP22, RPUSD1, SEPTIN4, GPAM, ZNF467, NCR3LG1, MPP4, TIGAR, CACNA1A, PARP12, ETV3L, ZNF569, PACC1, OASL, RTP4, SLC35E4, UXS1, MC1R, RDH13, UST, EXOSC9, ZNF689, RPEL1, GBP3, SBSN, CALML4, MARCKS, HEATR3, ZNF445, KLHDC3, CYP3A5, HOMER1, RETREG1, KPNA4, BACH1, MPHOSPH6, GID4, NOD2, CDK1, PAQR8, PRMT9, FHL2, NACC2, ATP13A3, DNAJB5, KCNMB4, HDHD5, MOB3C, MAPRE1, DENND4A, KMO, NLRP3, HTR2B, C19orf44, RAB3IL1, C1orf115, EZH2, MTCL2, BRD3OS, RBM11, KRABD3, RCBTB2, VPS26B, ADIRF, SERPINE1, PHLDA2, THRA, SOD2, C2CD2L, PEX5, HMOX1, CCP110, PPP2CA, TRIM56, PRSS23, GPR33, ICOSLG, ARHGAP30, PI4K2B, ZNF503, EEF1AKMT4, DDX60, ABHD10, MREG, UNC13A, GPT, SAMTOR, PTGER4, WDR3, PLEK, ZNF45, POGLUT3, CCDC77, PEAK3, ZNF487, KDM4A, CAMKK1, SQOR, HUS1B, PRIM1, ELL2, LRRC59, TRIT1, SIX5, TRIM7, POC1B-GALNT4, ETFBKMT, ZNF383, DCUN1D3, ZNF366, BZW1, SMS, SLC25A28, BHLHE40, HPF1, SMYD4, NBPF9, GJA3, TK2, ZNF510, BIRC3, POU3F1, IFI44, ADNP2, GPC3, B3GNT5, C2CD4B, SLC9A8, ZKSCAN3, HECW2, BAIAP2L1, ZNF607, NCAPG, DZIP1, HESX1, ZBTB10, ZNF398, KCTD6, FFAR1, MASTL, ZKSCAN4, HEXIM2, DDX3X, MEN1, SH3TC1, IRF7, TBC1D30, CHRNA10, UBE2N, CXCR5, TAF5, FOXO3, GP1BA, P2RY8, BATF2, TM4SF20, RHOF, NLRP12, CCL8, NXPH3, CXCL1, CRK, ZNF48, RFXAP, BLZF1, ZNF740, NDEL1, SLCO4A1, RTN4IP1, WBP4, TTBK1, ERP27, BMP6, SLCO5A1, ACHE, NBN, PLAGL2, DCLRE1C, TMEM54, POMZP3, EHD4, GINS3, BLNK, FSD1L, IFITM3, PNRC2, UPP1, C12orf76, AMACR, SRF, ST20-MTHFS, CLCF1, ZBTB17, TIMM21, PRMT6, ZNF229, USP30, ZNF627, ZYG11B, CEBPA, EMD, EID3, FBXO6, COL4A2, CXCL9, ZDHHC7, HGF, HKDC1, ZNF184, PLPP1, HSF2, CHST14, BAALC, ARL8B, YEATS4, EML4, KBTBD8, DPH3, MN1, ZNF248, MMP14, RAB3A, CFLAR, TMEM97, TCEANC2, NCOA4, KIAA0753, DDX60L, FANCE, FRMD7, NECTIN3, ECT2, IL12RB2, SHLD1, FPGT, PLA2G4B, MCOLN2, SAMD14, SPTBN5, TFRC, MAPK6, IL6R, ABCA1, SERPINB9, DDX5, ORAI3, CMTM6, GALNT4, ZNF785, FDXACB1, ADORA3, OSGIN2, ICMT, ATP2C1, STEAP1, C9, TSHZ1, ARHGAP20, STRIP2, IRF8, TAF6L, C17orf113, PTCD2, LYN, CEP97, ELOVL7, UNC5C, BCAR1, ZNF891, CCL2, IL16, GIMAP2, TPRG1L, P2RY13, CYCS, RBBP6, NDC80, SH2D3C, CNR2, PPP4R2, NIF3L1, ZNF835, WDR81, SPATA2L, DVL2, ZC3HAV1, MIDEAS, PAFAH2, SNX10, SLC35C1, PDGFRL, CLIC4, ZNF566, DDR2, OAS3, ORC5, EREG, ID2, DTWD1, CCDC112, APOL6, HIRIP3, KNOP1, TPM4, DNAJC28, FXYD2, PLA1A, KCNK6, TRAF1, C1orf35, CHST13, CD276, RNF19B, ZNF280D, ADGRG2, ITGA1, ARNT2, THAP2, METTL1, B4GAT1, COQ8A, RAB40B, IRF2BP1, IRAK2, ARHGEF10, SLC46A1, ZNF140, MAOA, ZNF653, GFPT2, WNT5A, CYB5R5, ARHGEF3, CDC40, TMEM101, PRELID3A, ARMC7, AEN, XBP1, NBPF1, CTHRC1, NAPEPLD, FNDC3B, REC8, EXTL2, ANKRD13D, ANKMY2, ZNF658, MYEOV, FOXJ2, DNAAF10, DCTPP1, SMAD6, NFIL3, FSCN1, RELA, CA13, DUSP29, TDRD7, ZNF462, SAP30BP, SLC22A15, INAFM2, PLK4, DNAJB9, ELOC, DBR1, SPSB1, RAB21, SH3BP4, SIRT4, PTPN9, PSEN1, LGALSL, SAMSN1, KBTBD11, CHMP1B, ABI1, RCBTB1, OPTN, RASGRP3, GLT8D1, RILPL2, SLC41A2, RTN4RL1, UBXN10, PIGA, STX4, TAP1, NFKBID, IQCC, RUNX1, SNX30, MTARC1, RNF217, TLR2, CCM2L, ENPP2, GIMAP1, ZNRF2, BNIPL, TBC1D2, MET, ALK, BCL2L1, CMTM1, ZNF224, GPR31, TMEM51, PSPC1, TTC39A, ZNF618, CASZ1, PANK1, SLA, SLC45A3, SWSAP1, F3, SOX5, ANKLE2, TGFBR2, GRAMD1A, USF1, ZNF232, LCP1, GEMIN2, USP18, PLAT, RGS14, SAMD9L, MLXIP, CASP2, RAD54B, TAB1, TPH1, ZNF724, FBXW9, PHC2, LY6K, SOWAHD, EGR4, SERPINF2, JAG1, PAXIP1, BCL2A1, RGS16, PNPLA8, FPR2, ITPRIPL2, UBE2J1, ZNF2, RAPGEF3, OSBPL11, COL1A1, ZNF747, ZNF480, TAS2R13, KCNE1, RSKR, GJB2, CHRNE, DUSP2, IL7R, CATSPERB, FFAR2, FRS3, NFKBIZ, OLR1, ZNF616, ZNF292, PPP1CC, TSEN54, TMEM185B, SAV1, CPXM1, LITAF, DHX58, UBAP1L, ACOD1, RPGRIP1, MTHFD2L, ATP2B1, TRIM65, SEMA3C, PXDC1, OMG, IRF9, OSGEPL1, FAM124A, ARAP2, GPR35, MAMLD1, BID, PKIG, ZNF625, KBTBD3, CBX8, EHMT2, MAPKAPK2, ZNF763, MLLT11, NLRC4, SASS6, PARD6A, BHLHE22, LIFR, PLEKHG3, CASP7, OCSTAMP, MYLK4, STAT4, KLF7, TNFSF12, FAM107B, MID1IP1, PLK3, THNSL1, CPEB2, TRIM36, ST6GALNAC4, RBMXL1, PIM3, CCR1, MGME1, BOC, FGD3, DHX32, CDKN2B, SLC67A2, SUMO4, RMND1, HRH1, GARIN4, MGAM, DHODH, ADRM1, LAMB3, HYAL2, SPATA12, TRA2A, LRFN1, FZD7, HOXB4, ZNF57, TNFRSF9, PLSCR1, IL1A, GRAMD2B, BTBD19, MPV17L2, SMG9, RAB11FIP4, ITGB8, IKZF4, IER3, GTF3C6, ZNF554, MAP3K12, CYLD, TMEM44, PPP1R3B, HHEX, TMEM132A, STX11, FCAR, CAMK1G, SMCO4, ZNF852, PALM2AKAP2, MTF1, GVQW3, PATL1, N4BP3, TAB2, EGR3, KBTBD2, SLAMF7, ZNF697, SDC3, PPP1R15A, IFT54, ZC3H12C, DYRK1B, CHIC2, ARHGAP11A, ZNF605, FOXD4L1, EXD2, HIVEP2, PPCDC, MMP19, PTPRO, CEBPB, RTN2, CXCL11, C1orf162, PSD3, TWIST1, PLEKHG6, ZNF32, DUSP16, PINK1, SLC22A5, DNAI3, THAP11, BLM, TCP1, PTPRD, RAB42, CFAP58, C22orf42, NHLRC4, TRIM32, NFKB1, PELI1, ZBTB43, DDX21, TMCC3, RTL10, MAP4K4, SRP19, TFPI2, CPOX, PPP4R4, NAGS, ZSWIM4, HERC5, CD40, EPHB3, CCRL2, C15orf61, DOK1, TRIM58, ALCAM, ERCC4, CASTOR2, ANKZF1, MFSD2A, HLA-F, ABL2, SGPP2, ETS2, CDCA5, KCNA3, MS4A7, TUBB2A, ORC1, PTGS2, ZNF74, DNAJB4, RHOBTB2, DNAJC3, LRG1, SLC1A2, JMY, DAB2, DYRK3, SPRY4, EGLN2, GCNT1, WDR31, AP3M2, PLAC8, NEU4, PEG3, ZNF267, ZNF780A, LAD1, RUBCNL, BRICD5, DUSP10, UBTD2, SLC17A5, TIFAB, TIPE1, TAF9, MCAT, NFE2L3, FBXO36, H2AC6, GCLC, A4GALT, SLC46A2, ABCA10, CRIM1, SRI, PRR4, PLCB4, SAT1, CCDC51, TRIP10, PARS2, TMEM217, SGMS2, GPR82, ZBED3, ING4, FOXN2, MAS1, USP42, C11orf86, MARVELD1, AVPI1, UNC80, STARD3NL, IFNB1, FAM53B, LAP3, MRPL58, SSTR2, ZNF354C, FRAT1, TMEM169, DLD, NEMP1, CEP68, BIVM, FAM177A1, DOK3, ABTB2, SLC24A1, RIGI, CXCL5, MCM3, CANT1, LAMP3, GZMB, IL19, CD200R1, CDC42EP2, HCAR3, NUP58, CXCL13, BBS12, NCF2, PHLDA3, FZD2, TMEM139, ANKRD1, IL6, ZNF786, NATD1, GLS, CASP4, CCSAP, ZNF443, GLCE, RALGDS, RDH5, RETREG3, THAP8, INTU, IPMK, TPD52, ZBTB32, UBE2D1, SPICE1, ZNF837, PPARGC1B, GIMAP4, CH25H, FAM217B, ASAP2, CAPSL, EEPD1, GPR183, YRDC, ARL4A, B9D2, HIVEP1, NUDT12, PTPN12, AVPR2, SRSF3, MEF2D, KAT14, FRMD6, EVI2B, ST3GAL4, ZNFX1, H3-3B, BCL3, SNAI3, CFB, TRIM21, RETREG2, SEC22B, SSH2, ZNF485, IL1R1, ZBTB7B, SOX6, HSD11B1, ZFP90, ABHD15, SLC25A42, IFIH1, SPMIP2, CXCL6, ITGA5, LYL1, TANK, FZD6, DAG1, MAGI2, ZNF799, PML, GCNT4, RUMY1, CMPK2, RND3, SGSM1, BAG4, HTRA2, SCIMP, SBNO2, LAG3, LHX4, UAP1, FNDC11, LPCAT1, SLC39A8, BATF, CDC42EP5, C1QTNF3, F2RL3, ZNF527, SNAI1, TLNRD1, NR2F6, CD274, ZNF69, ANO5, LIG4, EXOC3L4, PHLDA1, MRPS23, UNG, RFX7, RNF125, HES1, HERC6, GIT2, SLC25A38, RNF145, ZNF331, ZNF581, RAB12, KIF20A, RELB, LRRC27, FUT4, CXCR4, SDC4, PRSS53, ARF4, LIMS2, FNIP2, ZNF501, CLEC4E, LIPN, BTG1, SPHK1, MB21D2, ADAP2, PIM2, TOMM40L, KLHDC8B, ZNF862, IRF2BP2, WDR12, TUSC1, NIBAN1, LIF, GDPD1, RGS1, ZBTB14, CYTH1, ZNF775, SPAG5, PIK3CG, PDPK1, ZNF395, MINDY1, INKA2, ETV3, OTUB2, KCNH8, EOLA1, TSLP, TIGD5, NXPE3, SLC7A5, GDPD3, BRD3, NFXL1, APOBEC3B, ACAD8, TXN, MOB3A, PMEPA1, GCH1, APPL2, ANKRD28, HAS1, FGD5, PPP1R18, PSMA3, BORCS6, PPP2CB, CDKN1A, HLX, SLC30A1, DBP, RASSF5, ZMAT3, TNFSF8, TFCP2L1, RARA, FAM78A, SYNPO2, CBY1, PTP4A3, TLCD4-RWDD3, DBNDD2, ABCA6, GCLM, TNIP3, DSN1, ABHD13, RAB3D, ZNF497, NOA1, ACTG1, MBLAC2, MICALL1, ELF4, SMIM15, IDO1, TMEM129, PLEKHA4, KIR2DL4, ZNF133, RNF44, GPR85, SLC46A3, CCL4L2, ZNF491, GPRIN3, DUS2, CCNE2, WDR1, SLC7A11, NAA16, CLEC19A, PSTK, TLR5, PLGLB1, SERPINB8, CDC20B, NOCT, RIMBP3B, PFKFB4, ADA, CCR5, PFKFB3, C10orf105, COX17, CREBRF, MXD1, GRIN3A, PIP4P2, SNX9, ZNF555, SETD7, ENG, LRRC32, OSR2, CIAO3, CD69, CCDC71L, TNFAIP8, DLL1, S100A3, FAM161B, TSPAN33, SLC7A1, ZNF362, ZNF277, TRUB1, TRAF3IP2, RIOX2, AASDH, ZNF385A, RYR3, PLEKHN1, TIPE2, RAP2B, SAMD9, CCDC9B, NUDT19, GPR75, ADTRP, IL4R, TNFRSF4, ROR2, CLGN, GSPT2, IL17RA, CHD2, ZNF214, ZNF446, MTHFS, STX6, LTA, NEURL3, XKR8, ASF1A, PDSS1, GTPBP4, MTFR2, FAM13A, ZNF283, ZNF250, PLS3, CRACDL, CIPC, MS4A4E, PNPT1, CD80, NFKB2, ZNF285, NDST1, CHST7, GPR137B, MAP2K3, PHETA1, SH3BP1, OTUD4, ISG15, TICAM1, HPN, CALHM2, CTDSP1, GXYLT2

Column: 12864_2023_9663_MOESM1_ESM.xlsx-lps6_6vslps24-gene
Caption: We identified a total of 2**1**  Additional file 1: Table S1. Differentially expressed genes in different treatment conditions
Genes (796): ITIH3, NKG7, FPR1, PDZD7, STAT4, NRGN, NPR1, TNFSF9, STK33, H2AC16, STOML1, MNMIP1, CD300H, H1-3, ADGRV1, GNPDA1, COLGALT2, TLR5, ITGA1, SGK1, SPTA1, TMEM37, BCL2L11, VASN, PAQR5, SDC3, CSF2, FGD4, LRRC20, SORT1, SLC29A1, MPP3, CCDC88C, LPAR3, NEXN, DNER, AASS, SLC1A2, GNG12, ANXA5, ECE1, WDR54, ZNF462, BATF2, TGFBR2, TP53I3, ARL4C, CLEC6A, SPATA6L, ARPIN, CLEC1A, SGTB, PTGES, C3orf70, GHRL, SPATC1, ABCB5, C19orf38, MT1G, SLC19A1, HLA-DQA1, NQO1, LTBP2, ACKR3, DLEU7, FRMD6, DNAJC4, ANKRD22, MT1H, H4C14, DYRK3, PLD6, SAXO4, SIGLEC10, MNDA, LGALS2, TRIM36, GPRIN3, PNPLA1, COL5A2, CDCP1, IFT81, HELZ2, PTPRF, ITGAM, SLFN13, SLC8A1, HSH2D, ZBP1, RGS16, KCTD14, DTX4, ANGPTL4, PKD1L1, ACE, NMNAT2, NLRP1, NEFH, CASTOR2, MX2, CASP10, MET, NNMT, GDF15, MT2A, ZNF665, DHRS9, C22orf42, RGS14, DIXDC1, OASL, LYSET, KCNC4, SMIM35, EPHX1, MAPK6, NIBAN1, RASL11A, ACP5, UCHL1, TNFRSF21, CREB5, SCIN, GBP5, GXYLT2, KNDC1, TRERF1, USP18, CDKN3, SLC44A2, IL21R, GCSAM, TSKS, RHOBTB3, GIMAP6, C2CD4B, RENBP, NLRC5, GRB10, SYT6, CD38, MYLK, ACSL5, ZNRF2, CYP1A1, PDIA5, IFIH1, SNN, OGFRL1, PLPP3, SLC46A3, HSD17B6, TMCC2, LGALS3, TMCC3, APCDD1, RHPN1, P2RX7, ALPK1, GCKR, SP140, MMEL1, CLEC4D, CD300A, CD1D, PLAT, SERPINB2, BCAR3, SELENOP, PPT2, PHGDH, SULF2, FARP1, TCN2, OSCP1, PRAM1, ICOSLG, SH2D3C, DCBLD2, ALCAM, CXCL6, ACSL1, MS4A4A, ADAM19, CAV1, MTARC1, FEZ1, ADAMTS10, NT5E, GSN, PPA1, NECTIN4, CFAP119, CA11, FLOT2, TKTL1, CDKN2A, MS4A6E, TBC1D2, TNFSF10, SMS, ADGRE1, RBMS2, KIAA1958, PLIN5, TPCN1, CBFA2T3, TMEM107, FERMT2, CCNA1, CLEC19A, NPFFR1, PPP1R3G, KITLG, STON2, SLIT1, HACD1, ALDH1A1, TAFA4, NR1D1, RAB3A, CAV2, EFNB2, IRF6, TNFSF8, POU2F2, MYO1A, ADAM11, IFIT5, VASH1, TXN, IFI35, S100B, TM6SF1, AIM2, LY6E, MYOM1, H2AC12, HS3ST2, C1QC, PARP9, CX3CR1, INSL3, SORBS3, PTGS1, TRIM58, GPR161, AMDHD2, PNPT1, FAIM, TIMP3, SLC16A1, PRSS36, SP110, PIGR, RDX, OAS3, RTP4, BNC2, EFCAB6, FCRLB, ATP1B1, CADM1, COL23A1, CLN8, MGLL, SVIL, TBX6, CCL4, NRSN2, CSRNP1, TREML2, SDS, P2RY1, TESC, HTR7, FAM186B, SERINC2, JAML, BICC1, CRHBP, CASS4, GPC4, GCLC, GTF2IRD1, PTGFRN, JAG1, GPNMB, ITIH1, ACVRL1, KHDRBS3, ANG, CISH, SERPINF1, CDA, CCL4L2, ADGRE3, TLR3, VNN2, C2CD4A, NTAN1, CLDN7, LPAR6, PLS3, ARHGAP22, GPC1, PPBP, RCVRN, SSPN, OTOA, SERPINA1, APBA1, F11R, MAP4K4, UAP1L1, DRC7, RRAD, GNG2, CCR2, PLAC8, BAIAP2L1, LAMA1, MAS1, UST, H4C15, NCR3LG1, MCEMP1, CDC42EP3, IQGAP2, GPR156, SLC2A8, HMSD, MRO, GGN, SLC16A7, FNDC4, APOBEC3H, NTNG2, CEACAM16, VCAN, SOX13, FADS1, IFIT3, RPGRIP1, C11orf96, RAB3IL1, CHPF, TRIM2, CXCL12, CXCR5, TRNP1, SCG5, SYNGR1, H3C13, CLU, GCLM, FHAD1, DHDH, N4BP3, SH3BP4, QSOX1, QTGAL, DPCD, P2RY13, EPHB1, CKLF, MEFV, KSR1, AHNAK, SMPDL3A, VSIG10L, TK1, IGF1, ADAM28, NINL, CEACAM3, RHOH, CCDC170, MAP1LC3C, SRPX, CLSTN3, FAT2, SIGLEC1, CALU, TVP23A, H4C13, TSGA10IP, SOCS2, AMPH, SH3PXD2A, PROS1, FOXF1, ATP2B4, PODXL2, FCAMR, KLF10, AHNAK2, ACACB, CYSLTR1, ADAMTSL4, ST18, GPRC5C, MTURN, KLHL12, RAB11FIP4, CHRM3, TIPE3, PACSIN3, TNFSF15, INSM1, CHRNE, LGMN, CCL3L1, H3C1, TCTN1, RPS6KA2, PML, ABTB3, AFMID, CXCL1, H2AJ, COL15A1, RNASE6, ABCA2, MT1A, S1PR3, RETN, ZDHHC23, SCD5, OLR1, CPXM1, GOLGA8Q, AKR1C2, SLC26A11, NID2, PLEKHA7, AQP3, EEPD1, AKR1C3, FRK, TNK2, SPRED3, GFPT2, RASD1, ZC3H12C, RGS9BP, NLN, SLC27A3, H4C6, TYRO3, IRAG1, CCN3, CD300E, LY6K, ITGB2, CSGALNACT1, FCGR2B, LSS, LEP, ARC, BTN2A2, TJP1, KAZALD1, FANCA, APOBEC3C, NRP2, MAGEF1, CCDC68, GPR137B, SCIMP, BST2, KLHDC8B, UBXN11, H2AC11, TNFRSF18, ANKRD29, VILL, HERC5, TIFAB, STING1, DZIP1L, FAM20A, P2RX1, KCNJ15, ELFN1, ENPP2, TINCR, SHROOM4, TNNT2, EXOC3L1, DYNLT5, LY75, H2BC18, ASS1, SSBP2, TGM2, PKIG, ADSS1, FBP1, TRIM5, MAP7, ADAM8, KLHL23, LACC1, ATOH8, H1-5, CPM, IFI44L, ACHE, H2AC15, TMEM9, CCDC80, TNFAIP2, EPB41L1, GSR, LRRC61, TMEM52B, TMEM45B, FBN1, IFITM2, GZMA, FGFBP2, PLK2, WDR62, BBS5, DENND3, SLC7A8, EIF5A2, NCOA7, ALOX5, PMEL, EMP2, RGS1, PPP2R3A, TMEM150C, ARRDC4, C1S, CEACAM4, AMPD2, ZNF704, PAX8, FUT1, FABP3, CRYM, CDKN2C, TM4SF19, THRB, OAS2, MCOLN3, SYT11, SLC23A2, MYCL, SMARCA1, MYO5C, SGPP2, FZD4, CASKIN2, CMTM1, SUCNR1, RNASE2, ASAP2, FUCA1, CDH23, PREX2, GLDN, CLEC12A, SNX9, IL12B, FXYD6, FRAT1, JUP, CCL17, PCOLCE2, H2AC21, PLCB2, ME1, HFE, ABCB6, PPP4R4, TRIM34, PRXL2B, HESX1, RAB27A, FAM222A, RIPOR2, ABCG2, DDO, HK3, DCSTAMP, VENTX, LGALSL, CD74, H3C7, C1QB, IGFN1, THBS2, CFD, ALOX5AP, IL10, IFI44, PTX3, ALG1L2, RPP25, KCTD7, NAPSA, ODAD4, GFRA2, ZFYVE28, CIDEB, F5, PHLDA2, PLCD1, FPGT-TNNI3K, SIGLEC16, HLA-DPB1, CBX7, LIPN, PTK6, CSTB, SCN9A, SLC11A1, CLEC7A, PROCR, CEP170B, VAT1, HLA-DRB1, PRSS23, NSUN7, PALM2AKAP2, NIM1K, FUT7, SYT17, H3C12, SEMA4D, CARD14, RAD51AP1, C1RL, SPINT2, ATP6V0D2, FOLR2, PLB1, ADA, ST14, CD180, LRRC38, LOXL3, B3GNT2, EPSTI1, CTNND2, ADIPOR1, MAP3K21, HEG1, RSPH9, RFX2, ADIRF, PELI1, ASGR2, CYP27B1, H2BC17, INSIG1, P2RX4, IFIT2, RHCG, C1orf198, SAMD10, TNFRSF10C, IRF4, HPSE, CTF1, SLC2A12, VSIR, SLCO4A1, DGKG, PLXDC2, SIGLEC12, DENND2C, MX1, DHRS3, PITPNM3, SLC26A9, FCHO1, SRGAP3, CRABP1, PRKAR1B, SMTNL2, FCGR2C, ALDOC, HLA-DRA, KANK2, NDRG2, TNF, FGD5, TPRA1, MCRIP2, UBTD2, DUSP5, BHLHE41, EMP3, CAMK2A, CD200, CCDC28B, PIR, PADI2, SPINT1, MT1HL1, STK26, CAPN2, MCUR1, TNC, IL31RA, NUDT8, PECAM1, PDGFRB, MAK, DOCK8, PC, TLCD3A, EMILIN1, NEGR1, ACSS3, SIRPB2, COL1A1, SERPINB10, RAB42, PARM1, SACK1G, CXCL2, PKD2L1, HEBP1, CXCL3, L1CAM, TOR1B, JAKMIP2, HLA-DPA1, NDP, DTNA, GGT7, GMPR, ARG2, SPINK1, CKLF-CMTM1, SCG3, SIAE, RIGI, NR1D2, LTB4R, MACC1, SIGLEC15, THBD, ODAD3, MPO, CACNB3, SH3BP5, CD101, MMP10, THRA, C17orf107, CD93, OSGIN1, CXCL9, MRC1, DMWD, RHBDD2, ZNF703, IFIT1, SAMD9, ADCY3, KCP, SLC12A8, DCLK3, FOLR3, ACTR3C, CHST10, H3C14, VEGFA, LIMCH1, RRAGD, P4HA3, RGS2, NID1, AZU1, TXNRD3, NUAK2, SORL1, CHD3, DNAH7, LAMB2, CATSPER1, CTSV, EIF2AK2, PHACTR1, NIPSNAP1, ENTPD1, TXNRD1, TRIM22, BAALC
